Source: Rummagene, which extracts columns of genes from supplementary tables. Genes are given as human symbols even where the study used another organism, and not in the table's order.

Genes (47): RNF7, PRPF38B, ERRFI1, MRPS10, CEP104, DDB2, XRCC1, ORC5, AURKA, RNASEH1, MAPK7, TRAK1, MXI1, FGF14, MTCH2, LUM, SLTM, PSMD1, ELF3, IL6, SART1, CEBPD, DCP1A, CIAPIN1, OTUD6B, COL6A2, TFPI2, CCDC93, RO60, ENPEP, TMEM204, MIGA1, IL7R, MRPL24, OS9, EGR1, RNPC3, ETS2, NKX3-1, PKP2, HECTD3, CD40, TAB2, PERP, LXN, SETX, SMG1
Column: 1267TableS5.xlsx-sheet1-Table_S5_List_of_the_PSGs_in_the_highland_and_subhighland_species_that_are_involved_in_hypoxic_response
Caption: Click here for additional data file

Paper: PMC5386875
